Paper: PMC8566601
Gene lists read by software from the paper's tables and supplementary files (Rummagene). Names were converted to human gene symbols, whatever the organism studied; row order is not kept.

Column: 41467_2021_26623_MOESM9_ESM.xlsx-Supp_Data_2-Unnamed_8
Caption: To define the molecular mechanisms underlying R6**3**  Supplementary Data 3
Genes (2425): SUB1, BACH2, CBX1, AGFG1, PML, PPIL4, PHACTR4, DCAF8, TIMP2, SLC36A1, SLC25A3, XIAP, SPG11, PJA2, WWTR1, ZNF672, MAVS, GBP4, AFTPH, SIPA1L2, NPM1, CMTM3, PPIP5K2, MON2, ZNF385B, SYNCRIP, EIF5, PAG1, ARL15, SRP68, FZD8, GNAI1, SOX6, EI24, DYNLL2, GPR75-ASB3, NKIRAS2, LMNB1, PIGY, ZNF254, FAU, BUB3, CSNK1G3, NUDT4, MKLN1, TRMT9B, RO60, HOMER1, CUTC, MAML2, TUG1, SNAP91, TNFRSF19, PGRMC2, RBMS3, CPED1, TRAPPC6B, MTDH, AFF1, MAP4K3, TUT4, NUDT3, TLL1, POLI, SOS2, SHISA2, FBXO28, PEX2, TTC5, PIM1, KPNA2, H3-3B, RAB3GAP1, TRIM63, LIN7C, ESCO2, SLC4A7, EIF3H, CDK2AP1, EFNA1, CYRIB, HYCC2, PBX1, ATP6V1C1, TSPYL4, CDK6, ADAM17, ZNF813, RUNX1T1, MORF4L2, PDHX, IGFBP5, CDH2, TM2D1, VLDLR, RNF5, ADAM10, FAR1, XRN1, PDE4D, RRAD, LRRFIP2, LRCH1, PRKAA1, MYRF, MBTD1, STX11, ARFGEF1, AP1M1, TMEM65, KIF2A, MID1, PNKD, TMEM43, PPP1R3C, NFE2L2, ZC3H4, UBE2D1, UBTF, EPHA7, RBM27, UPF1, STK38L, HSPA13, RNF150, GPRIN3, MAPK6, ACTR3, HMGA2, CHIC1, PCDHB14, ZEB1, TFAM, FAM91A1, MRPS16, INHBA, CPEB3, IMPA1, LRPPRC, SAMD1, RB1, KMT2C, PPP1R9A, KLHL36, KMT2E, TRIO, ZNF283, SAMTOR, SOS1, TPD52, CLOCK, FKBP14, ATP9A, DAAM1, DNAJC6, CISD2, SDC4, ASAH1, POPDC2, ARHGAP19, PPM1K, VCAM1, RAC1, RBFOX2, RASSF3, KDSR, ITGAV, GLCE, GINS1, ATF7IP, NFYB, SLC41A1, CUL5, FICD, CNOT7, AQP1, GK5, DORIP1, SNIP1, MAPRE1, SMURF2, PFDN1, KATNAL1, RIMKLB, PTGFRN, CRTAP, MSL2, ZNF568, DVL3, CCDC34, USF2, UBN2, SPCS3, ABHD5, PUM2, ZC3HAV1L, PLEKHA2, TCF4, TLE3, TOB2, YTHDF3, MED29, MLEC, ZBTB37, CLDN12, DCAF17, SSR3, PIK3CA, RCC2, NCBP3, FZD1, SPPL3, SLC35B4, AP1AR, SLC4A4, ZNF286A, MINDY2, BAZ1A, CDC73, NR2F2, RBM20, USP53, SLC30A3, LAMP2, IGF2BP1, EXOC3, GAS7, RC3H1, PCMTD1, UCK2, MYO5A, TOMM20, SNX2, PKNOX1, UBXN7, FEM1C, ATP6AP1, SLC9A6, AKR1B1, USP37, RBM39, DENND5B, MAPRE2, LRRC8B, DPY19L4, WDR44, KBTBD2, TLN2, CEP85, NLK, RAB5B, CTSB, MAP1B, ATP2C1, CLIC4, CRKL, E2F7, COX8A, TRPC3, PPM1B, TRMT10A, CTNND1, MAGEF1, TGFBR1, KCTD10, SLC31A1, ENTPD7, SCAI, C9orf72, ALG10B, COA5, ZFHX3, ANKRD42, ACVR2A, DENND11, RNF44, SENP1, NUMA1, NDFIP1, PHACTR2, RPRD1A, UBL3, DPY19L1, FZD6, CNN3, SLC26A2, PTCHD4, NFE2L1, LMBRD2, MIER3, CACNB2, BMPR2, ATP13A3, GASK1B, SOX12, GNB5, ERN1, TRIM8, DNAJB14, WASF3, BOD1L1, YAP1, N4BP2, ZBTB41, S100PBP, PFKFB2, GABBR1, TLK1, TTN, DBN1, CHD3, APP, SEL1L, VEZT, TFDP2, LRIG2, MSMO1, TSPAN6, GLYR1, DIXDC1, USP6NL, GUCY1A2, ZNF682, VEGFA, HCFC2, APAF1, PHF13, LRP6, ZNF620, MINPP1, TNKS, ADGRB2, VTI1B, ZXDB, SRP9, GATAD2B, ZCCHC3, SLC30A7, AFF3, POLH, ENPP4, HOXB4, MTCL2, CDCA4, HAS2, ZC3H11A, HNRNPU, MMAA, FSD1L, DCAKD, CHRM2, PPARA, MEF2A, IL1RAP, CBL, ZZZ3, GOLM2, POGK, ATP6V1A, CLASP2, DHCR7, NKAPD1, ELAVL1, SEC14L1, PDE4B, TRIM33, BCL2L1, CGGBP1, PHF21A, THAP2, TMEM129, FITM1, ARIH1, CCND2, PPP4R1, LATS1, SORBS3, AAMP, SREBF2, SLC2A4, SOX11, RAB40B, SBNO1, SLC38A1, MYLIP, ZNF24, SLC38A2, VPS36, ASPNAT, SPOCK1, ZNF354C, TMEM47, RTF1, PPP1R2, MACIR, ATP6V1B2, PGAP6, NIBAN2, BMP5, P4HA2, TENT5A, PDE7A, CNOT11, MTMR9, KPNA6, ACER2, MTMR6, C3orf52, MAP3K20, USP25, SETX, ZFPM2, ANKRD50, CNTLN, PTCH1, AEBP2, HECTD1, WIPI2, DERL2, MN1, CASK, SRF, FAM76B, NFIB, SERINC5, ETV3, DCBLD2, MAT2B, PIKFYVE, RAB22A, ERF, KLHL18, NR6A1, TIRAP, RPIA, RAB21, TSPAN9, SNX12, ZNF850, GNA12, HDAC9, BTG1, ZMYM1, RNF217, BRWD3, SH3BP5, TNNI1, RAD51B, NNT, TRDN, SPTLC1, SOAT1, OSBPL8, CREBL2, HCN4, ZNF532, INTU, TMEM248, ACVR1B, SPATA2, UBA2, RSF1, BAZ1B, RWDD4, ZBTB44, TULP4, FXYD6, DICER1, PPP1R12A, CLN8, PPP1R15B, GNL1, TMEM33, HAPSTR1, EXOC2, RDX, PER3, JAG1, PCDHB16, SOD2, FBXL7, CAMK2G, PLEC, PRRG1, RCHY1, HIVEP2, HAND2, SGPP2, SIRT1, WEE1, FAM234B, AP1G1, NOD1, UNC5B, FRS2, ATP1B1, STMN1, ADAMTS9, FNIP1, ZFYVE16, MYL2, RBBP4, KMT2A, STK35, CHAMP1, VHL, SCAMP5, SOCS5, SLC8A1, PLEKHA1, PCDH7, HYCC1, RSRC1, RGMB, THRA, TWSG1, ZNF264, FAT1, RERE, NSD3, DLC1, C5orf22, GPATCH2L, ATXN7L3B, VCF1, UBE2G1, ZNF624, NPC2, HDAC4, TDRD3, ILRUN, PITPNA, GTF2A1, MBD6, SIDT2, ZNF543, NEK7, PIK3C3, XPO4, LEMD3, FAM222A, NUP50, NDRG4, KDM7A, DPY19L3, GUCY1A1, NELFA, ZFX, CPNE3, LPIN2, CDK17, PKDCC, FAM114A2, CDC42, IBTK, PPP4R2, ERBB4, TAB2, USP14, MITF, RFX7, SLC25A40, SATB2, LPCAT2, BCL11B, BNIP3L, PURB, PDK3, NDNF, CXCL12, SSR2, PYGO1, DERL1, UBE3A, MYNN, MED28, TBC1D20, TMEM170B, SLC2A3, VGLL4, FASN, MAZ, PSMD11, TMEM245, USP46, PDLIM5, PSME3, RRM2B, PCGF5, SEH1L, FBXO21, SPIN1, DYRK2, ZNF512, CASC3, CCDC88A, ACAP2, MED13, CREB5, SMAD4, PCMTD2, TMEM123, USP31, CRAMP1, GAB1, NSL1, NCOA4, OBI1, ZNF483, CUL4B, TIMMDC1, PALM2AKAP2, TMEM38B, SEC23A, YIPF3, OAZ2, ZNF626, PRDM5, INSR, CEBPG, ARF6, KLHL23, EIF1AD, CBX7, OTUD6B, PRNP, CREB3L2, GNA13, FAM3C, ZNF518A, CTDSP2, RAD54B, WDR82, CAMSAP2, SPRY1, UBE2E2, ATP6V0B, OSBPL10, MBNL2, RNF38, HTRA1, SUDS3, PTPN14, PAPOLG, ZNF141, ABI1, VPS4B, TRPS1, MLIP, PDZD8, GHITM, INSIG2, MTSS2, PHLDA3, PFN2, KANSL1L, EIF4B, DNAJA1, RRN3, ATXN3, ITPRIP, SELENOI, DGKH, TSTD3P, CADM4, SYNPO2L, PABIR2, FAM76A, ARL5A, PGM2L1, COPZ1, SOWAHC, MTMR8, SMYD1, PTPRE, PLXNA4, ANP32A, BLCAP, BARD1, THAP12, PRDX3, APLP2, ZNF609, HUS1, PLCB1, FAM47E-STBD1, ZNF451, C18orf54, TCF12, ARID3A, CLCC1, PCGF2, TNPO1, EXOC5, DDX3X, PAFAH1B1, FAM107B, UVSSA, SPRYD3, NDRG3, B4GALT1, PPP2CA, GFPT1, PRDM16, NCEH1, PRSS23, MESD, GRID1, CERK, DCK, ZSCAN25, MLF2, RIC8A, RNF187, SAMD8, ZNF148, KCTD2, ZKSCAN8, PLS3, CREM, ERCC6L2, RALGPS2, PCNX1, CNPPD1, SMARCC1, KRIT1, DMXL1, PTPN9, CMTM4, CHMP2B, UBE2Z, CNOT9, EEA1, MOB1B, TUT7, FGD4, ACSL3, DGCR2, PAK2, CLEC2D, MSRB3, AGO4, ESRRG, BAG4, WAC, MMS22L, WDFY3, CANX, ZNF699, EPS15, MYH7, PPM1L, IER3IP1, TMEM209, HELB, C5orf24, ELFN1, N4BP1, RDH10, PRC1, DDAH1, KLF11, PKD2, FBXL5, PRKAR2A, ZNF275, CTDSPL2, WIPF2, ZBTB25, SIK1, MEGF8, RBMS2, TM9SF3, HMG20A, FAM222B, RECK, ZNF281, LYPLA2, MB21D2, HP1BP3, PEAK1, IRS1, KDELR2, SIK3, ABCC1, ZNF484, UNC50, MEX3B, OTUD1, FYTTD1, TCF7L2, PTAR1, DDX6, IP6K1, PANK3, RNF11, AZIN1, GABARAP, AMMECR1, PSIP1, NAB1, CMTM6, CCNG2, INSIG1, SCOC, FZD3, SGO1, PTPRJ, NBN, PRMT9, NAV1, MAGI1, RPRD1B, FBXO7, NEDD1, KRAS, PPP1R9B, RUFY3, GREB1, R3HDM2, LRPAP1, BRWD1, PABPC4L, SEC24A, SLC39A10, PHF14, CCDC14, LAPTM4A, GPR180, GIGYF2, PTBP3, ATMIN, ELMOD2, SELENON, SLC30A9, DCUN1D1, ZNF70, TRIM2, SLC29A1, TET3, NUP153, KLHL3, CAB39, GET1, KIF5B, SPAST, SORT1, ANKRD44, SLC40A1, THRAP3, TMEM267, KMT2D, STYX, PID1, AHRR, IFT54, SLC30A1, PACS1, B4GALT5, RLIG1, SERINC3, SKI, ASH1L, DNAJB9, PPP1R14C, ARHGAP1, DYRK1A, SMC5, FZD2, MTSS1, NSD1, TXNDC5, TBC1D9, SOCS6, RRP15, RPS20, ZBTB18, TFRC, CFAP97, PCYOX1, SYNGR2, VCAN, CADM1, ZNF506, PPFIA1, STX6, DCAF7, RAB7A, TMED4, TMEM41B, TSPAN14, CALU, KLHL28, NCS1, TMX1, INIP, EIF3E, SREK1, DHX40, PROSER1, ZFR, ZNF22, PGPEP1, FAM168A, PTMS, ATF2, POM121, CD46, HELLS, ICE2, TRAPPC10, ELAVL2, BLOC1S2, CDCA7L, RREB1, FOXP1, MYEF2, LSM4, CCDC117, TNRC6A, PRKCH, LIFR, EEIG1, MIGA1, KLHL9, NRXN1, KCTD5, MIDEAS, VPS13A, CLN6, CMPK1, CHTOP, LSM14A, ARFGAP3, CEMIP2, TIMP3, RELN, ARL5B, RAB12, HOOK3, DSEL, RUBCN, MICAL3, CLIP4, CKAP4, CDC42EP3, LNPEP, CPSF6, ATP11B, APC, FXR1, ACSL4, TGFB2, MEX3A, CD164, CD109, BCORL1, ZNF772, ANXA6, NAMPT, SOX9, SESN3, FBXO25, USP13, H1-0, GALK2, PRKDC, STARD7, FOXO1, LHX8, AK4, ZNF621, AGAP3, CSRNP3, SAMD4A, BCL9, IL6ST, EFNB1, SEMA5A, ZC3H13, POU2F1, CAMK2D, ATM, NEXN, KLF12, MAPK9, TNFRSF21, ZNF431, DNAJB1, PRRC1, LYRM7, IRGQ, DNAJC18, MTF2, WNT5A, TMEM170A, PAWR, UBE2D2, CHSY1, TRAK2, ARRDC3, ARL6IP1, SAR1B, UNC119B, BSDC1, DHX36, CASP3, VPS26A, DMD, STAT3, NEURL1B, PURA, STK17B, HIGD1A, PTPRS, ALMS1, TXNIP, STAC, RAB40C, SYNGAP1, TMED8, CLK2, GNAI3, CD2AP, ELF1, TMEM50A, MED7, TBKBP1, PSD3, DUSP22, ABHD18, ZBTB4, SNX27, TGOLN2, RYR2, SEC16A, NISCH, ANK2, ASXL1, PPP1R3B, TFCP2, FOXK1, DUSP19, ANK3, ARID5B, NOPCHAP1, MYCN, NAA40, EPHA3, INPP5E, PHF6, C21orf91, DDX3Y, TET1, STAT5B, MED12L, ASB1, CEP85L, CLASP1, IFT80, TOPBP1, ZDHHC5, IGIP, MAGI2, PM20D2, ZNF236, DSC2, CDH11, TENT4B, FAM117B, FSCN1, SLC11A2, HMGN4, SLC30A6, PRKAR1A, MLLT3, FABP3, CEP350, UBE2N, NIPBL, SUSD6, HMGCR, SBF1, RCOR1, IGSF3, CASZ1, ARSK, ARFGEF2, PCDHB2, TMEM109, GSK3B, PBX2, ITM2C, AMOTL2, FBXL19, OPA1, PHF2, HNRNPH2, ZNF714, BMP2K, HIF3A, POLR3D, BHLHE40, DCTN6, MGAT4A, PIK3R1, HSBP1, PXN, SF1, PNN, JUND, SLC19A2, PHTF2, CUX1, BTBD3, LAMB2, PPP2R1B, NRP1, HNRNPLL, SPRED2, NAP1L4, ZMYM2, SMAD9, TRIM13, UBE2J2, ALG10, FAM217B, SLC16A7, NDFIP2, ELAPOR2, PLAGL2, CDC50A, RETREG1, SESTD1, PRICKLE1, ZC3H6, KIF3A, MARCKSL1, PIP4K2B, PPP1CB, SH3BP2, LRATD2, NAA50, MCCC2, CDK19, SYNRG, PCBD1, SRSF10, PHF3, AHDC1, KIAA1191, SNAP23, TMEM50B, DNAAF9, MPHOSPH9, VIPR2, ENTREP1, RNF138, ZNF800, VANGL2, ROR1, SETD7, PBX3, ZNF583, FMC1-LUC7L2, SIRPA, ARID3B, ELOA, RSBN1, BACH1, TAF3, CRLF3, CLCN5, L3MBTL3, SCAMP1, ZNF677, EPC2, FBXL20, MMD, SPRED1, PTPRK, ADD1, IGF1R, ZBTB34, MAPKAPK2, TM9SF4, PIAS2, MTX3, PELO, EIF4A2, KDM6B, FBRSL1, SMAD6, MCC, ZNF780A, LBH, NPAS3, ELK3, SAMD4B, STC2, C1orf198, CLK4, RETREG2, EXOC8, RNF139, UBE2H, WLS, TMTC3, ZNF827, MARS2, ADIPOR1, KBTBD7, MEX3D, RBM26, FAM199X, CPEB4, MECP2, NAA30, NXPE3, TRUB1, ANKRD12, NTNG2, BAZ2B, STAM, SLC66A2, WDR1, KDM5A, KIF13A, RNF145, RPS6KA3, KDELR1, YME1L1, CTF1, ANTXR2, KHSRP, SLC25A17, EAF1, DSG2, MORF4L1, SINHCAF, ZWINT, TECRL, REL, ITFG1, XRCC5, CREBRF, BRPF3, ODF2L, RAP1A, PTEN, SAV1, SUGT1, MAP3K7, YTHDC1, ZNF573, CARD8, REV3L, ZFTA, CCND1, AUTS2, MSL1, RNF214, KIAA1958, PHLDB2, CHRAC1, MAP3K9, GTPBP1, JAK2, OCIAD1, FLOT2, FNIP2, MAPKAP1, TMEM164, SHOC2, MYOCD, SEPHS1, DUSP5, SPINT2, ASPH, EPM2AIP1, PCDHA10, GLB1, NCOA5, MARCKS, DCP1A, ARL2BP, RNF2, SYVN1, KIDINS220, TMUB1, SEC24D, RFC1, CALM2, H2AC8, CAND1, C12orf57, ZNF652, ZBTB43, CXXC4, FNBP1L, ID2, TTC9, MOB1A, MEIS2, FBXO30, ZNHIT6, WDR33, LAPTM4B, POLR2M, MARK1, MECOM, LYSMD3, GSE1, NIN, ZEB2, ZXDA, ELF2, PARG, TSGA10, AIF1L, KLHL20, LEPROT, SSX2IP, CNOT4, CACNA2D1, ZNF529, TMED2, LPCAT3, EFCAB13, SMG7, STARD4, EDNRA, RRP7A, RAB18, EDEM1, KIAA2013, YOD1, ATP11A, ZBTB20, TMPO, LPGAT1, BCL2L13, ZFAND5, ZNF808, U2SURP, POPDC1, BBX, LIX1L, CDKL5, FOXC1, G3BP1, ATXN7, MAP2K7, IKZF2, PHLDA1, SLC67A2, DACH1, PRKAA2, RAPGEF1, DHX33, PLEKHA8, ADCY6, SUPT4H1, DUSP6, YIPF6, SERPINB9, SLC52A2, PHF7, FOXJ3, ZNF611, PAM, DACT3, POLDIP2, PUM1, C5orf15, ISOC1, SLC25A36, PCDH20, HIPK1, GATA4, ZMIZ1, RFX3, FAM241A, SREK1IP1, BMP7, IPO7, CCDC82, TMED7, RAPGEF6, CYP7B1, IGF2R, ARMH4, ARPP19, KHDRBS1, CCDC6, MIDN, EXTL2, LARP1, ZNF738, CCNT2, GNG12, EP300, NAP1L1, C9orf78, CCDC71L, TRAK1, SPG21, EFNB3, H2BC21, FAABTP, ZBTB6, CXADR, FZD4, CRK, TRIM5, VAT1, CHTF8, SERINC1, JARID2, IER3, SPRTN, SLC44A2, PLXNA2, AFDN, MAP4K5, CHEK1, LARP4, PCSK7, PTPRD, NHLRC3, TIAM2, ACTC1, WDR36, SGMS2, TMED9, MIB1, LMBR1, RAB2A, H4C8, RBM24, SALL2, SV2C, RALGPS1, ATN1, LNPK, PDGFD, PANK1, FUBP1, ZDHHC9, ZNF618, MGAT5, TRIM55, HECA, MFAP3, MTAP, DCAF12, SUCO, SPRING1, TMTC1, PPP3CA, NACA, C10orf88, PCDHB12, MLLT6, NPAT, ACTN2, C3orf38, B4GALT6, ZFAND3, SUN1, IQUB, DSP, STRN4, SUMO2, ARLN, ARCN1, SELENOT, FLRT2, LSM11, MPPED2, TSN, CD47, PPARGC1A, HECTD4, COPS7B, PHC3, RAD51AP1, LRRC58, MTMR10, UBE4A, DDX52, HOXB2, CAMK2N1, MRPL38, ZHX1, MFSD11, CHP1, SSBP2, SMC1A, NFATC3, SNX17, RPL15, NCOR1, GLDC, TTLL11, HMBOX1, RBBP6, PIGM, GRK2, TLE4, ABL2, ZNF292, PPP2R5E, SNX3, FAM169A, KDM3B, MBOAT7, XPR1, SLK, HES1, ZIC2, ZNF577, TGFBR3, GDI1, AP3M1, POLE3, ALDOA, ARHGAP5, IGFBP4, HIPK2, UGDH, ST7, KAZN, STX7, SDCBP, DCTN4, EPB41L4A, MXD1, LDLR, SIKE1, AMER1, SLC71A1, MOSMO, FZD5, SLC16A12, ATAD1, POMK, ZNF436, DCUN1D4, GMFB, PCNP, IRF2, SCD, DDOST, GMCL1, POLR1F, NFIA, SATB1, COPS2, TM9SF2, POLE4, TMEM178A, NFXL1, UHMK1, PTBP2, CBFB, ZFAND6, BEX4, SNX6, HCFC1, ADIPOR2, NFIC, FBXW11, PEA15, LRRTM4, PRKAB2, LMO7, NOTCH3, MTPN, MAST4, TAF4, PYURF, PABIR1, NEBL, CSDE1, ZBTB33, PREPL, SLITRK4, ULK2, SP1, REST, MAPK1IP1L, EFCAB14, PDE10A, PEX26, AJUBA, CCSAP, ZNF217, PPM1A, BBS10, MNAT1, AMOTL1, SLC35F5, AP1S2, SNTA1, PDS5B, CLCN3, STARD3NL, HSPB7, NUBP2, SYT7, ARL1, PLN, HMGXB4, ZNF678, FOXJ2, ATF7, ZNF280B, NAV2, DENND5A, RBPJ, SYDE2, SSH2, ST13, SMAP1, RAB11A, ZNF462, SAYSD1, FOSL2, UBE2D3, ARHGAP31, ACLY, WASF2, PARP8, ADAM23, MAN1A2, RBM12B, PBRM1, GPATCH8, PIK3CB, SECISBP2L, ATXN7L3, C1orf52, SPRY4, SPX, MRPL19, NBEAL1, BRD1, SORBS2, KIAA0232, USP22, ZRANB1, ATP6V1G1, SMARCA2, KLHL24, CTNNA3, PUS7L, XKR6, ARHGAP11A, IRX2, POGZ, NR1D2, ARHGAP29, KDM2A, ZFP91, RBMS1, PIP5K1A, LMO4, KMT5B, VPS37A, CELF1, TEF, LMBR1L, DPP8, SS18L1, PPFIBP1, BTBD7, ZMAT3, NUP58, SERTAD3, SP3, SLC6A2, KBTBD8, VAMP2, PGM5, MINDY4, ZNF516, GAN, RIC1, RAB14, DNAJC21, B3GALT5, TTC3, IPMK, ACVR2B, BRD3, ZNF85, CHD2, SAE1, HS2ST1, FCHSD2, RCN2, DUSP7, SERF2, FAM78A, GOLGA5, NECTIN3, FBXL17, ARID2, AFAP1, NUDCD3, SDE2, TSHZ1, RCBTB1, PBDC1, DDIT4, SHPRH, GAS1, MORN1, ID4, DIABLO, PIAS1, VPS53, TTBK2, MZT1, STAU2, ERCC6, CPSF7, NEDD8, ZNF566, SSH1, ATXN7L1, RAB31, TM2D3, BAZ2A, NUP155, MYO9A, PCGF3, MACF1, DSTYK, PRCP, SHC1, ARID4B, CEP97, KDM5D, MAPK14, MMGT1, MEF2C, ATXN1, KLHL8, ACTR2, PRDM2, S1PR1, HELZ, FNDC3A, ELK4, PLCB2, P2RY1, LBR, RBM15, BCL11A, ZNF460, DAB2IP, LMTK2, YY1, STX2, GNB4, SPOPL, TMEM87B, CDC37L1, BCL10, ARHGEF9, SOX5, UGCG, TBC1D4, CDC27, LEF1, OGDH, F11R, ANTXR1, RAB2B, ZNF706, ZNF880, CSNK2A1, ZNF649, BLTP2, YTHDF1, RNF152, KIAA1671, CREBBP, MED14, PRR12, ZDBF2, APOBEC3C, DUSP3, TRAM2, RAB30, ACIN1, EFR3A, PKIA, GID8, NFAT5, CIPC, DCLRE1B, DIS3, DIP2C, STK4, LDHA, CALM3, CBX6, SLF2, VCPIP1, PHF8, GABRB2, FAM168B, PROX1, GLI3, B3GLCT, FOXN3, QSER1, INCENP, PERP, PRPF38B, LCLAT1, GJA1, ZCCHC10, DCAF10, MAP3K1, FRY, MYL6, LDB3, EIF4E, ZMYND8, PDPK1, PTP4A1, PDPR, SKIL, RAB1B, LHFPL3, HIPK3, SMG1, PPP2R2A, ZNF639, LCOR, ARHGAP23, NMD3, SLC5A3, C4orf46, RAP2B, E2F3, MIER1, ANKRD46, DDHD1, FEM1B, OSBP, KANSL1, SPAG16, LDLRAD4, SNX16, ERMP1, ARHGEF12, EMP2, IRS2, SLC25A46, ANKS1A, ZNF106, UBFD1, MAML3, NCOA3, CWF19L2, LRRC8C, RNASEH1, ADAM19, CACNA1C, AP5M1, RC3H2, NCAM1, PRSS50, LMAN1, CCDC50, PDIK1L, CNOT8, AKAP11, ZNF805, PLOD2, ISCA1, CAST, PRKCA, NCOA2, ANP32E, CSNK1D, PCDH9, METTL21A, TMEM184B, CARNMT1, DIP2B, JUP, YPEL2, AGPS, ATL2, DDI2, SLC7A2, P4HA1, TGIF2, MELK, CNOT6, VAPA, TPM1, YWHAZ, SBF2, ZNF704, TRIB1, NOTCH2, SLC39A9, RILPL1, SLC25A30, FAM13A, CARMIL1, NAP1L3, PHC2, SERTAD2, USF3, AASDHPPT, PGAP1, TBC1D13, ETNK1, FHIP2A, CDC14A, HAND1, SVIL, ARHGEF11, CD276, NECAP1, ATP2B1, RAP2A, G3BP2, PAFAH1B2, CERS2, PPP3R1, SV2A, ALDH3A2, TAOK1, REEP1, CDK12, NF1, SOCS4, ZDHHC8, FIGNL1, DDX17, GLS, BCLAF1, MTHFR, PNMA8A, HBS1L, ZDHHC21, OTUD4, LIMS1, REEP3, RGS5, RTL6, SRD5A1, ZC3H12C, ANLN, PPP1R12B, SLC25A24, WNK1, CDS2, NBEA, PLEKHA5, CNKSR3, SCML1, RMND5A, GIGYF1, FBXO3, TMEM41A, SLC25A12, SCYL2, FUBP3, BLOC1S6, ANKRD52, PRRC2B, MAP3K2, SON, FTL, OTUD3, MDM2, DESI2, GJA3, MTUS1, RAP2C, ABL1, WDR26, IP6K2, AGO1, CYREN, YPEL5, CPD, TJP1, HIC2, TOB1, TMEM127, MEF2D, RNF180, PCDHB9, THOC5, TEAD1, TRIB2, AQP10, OSTM1, TMCC1, ATAD2, TMEM94, IKZF4, TTYH3, RIMOC1, HEG1, GARRE1, SACS, AFF4, FAM171A1, HGSNAT, KBTBD6, FOXF1, ADAR, AUH, SLIT2, LATS2, LZIC, SNRPD3, HOXB3, PHAF1, NOL4L, IQSEC1, CCNY, SETD1B, N4BP2L2, SLC35E1, USP2, NKAIN3, ZBTB10, TRIM71, HK2, C1D, BDP1, EPB41L3, ABI2, SH3GLB1, ERO1B, RBM38, MYLK, FAM120A, TNRC18, TNPO3, ITPRID2, MEAF6, ST6GAL1, PLCXD3, GNB1, BET1L, PRKN, SGPL1, MIPOL1, C6orf89, TMPPE, RFK, CERS6, SGMS1, GPATCH2, FGF13, PGGT1B, FNDC3B, TBC1D24, LTN1, UBE2K, PPP2R5A, FER, DCP2, ENOX2, TACC1, CDKN1A, MRAS, LRRC10, MAPK8IP3, FSD2, SH3PXD2A, MAFG, MAP1LC3B, MSANTD4, ALKBH5, HMGN1, NUDT11, HIP1, SP4, SEMA4D, GANAB, STRN, ABHD17C, TNKS2, SMAD2, KIF1B, ZFP36L1, ZC3H14, KCTD11, TET2, RASL11B, TSLIG2, RORA, CAMLG, KLF6, PTPDC1, LYST, DHCR24, LONRF1, TAX1BP3, TNRC6B, VANGL1, MED13L, ZMYM3, CST3, RAB8B, VEZF1, AKNAD1, MBNL1, ATG13, TRPC1, BRD10, KLHDC10, FGF5, KCTD12, ANP32B, LSM5, PARD6B, THBS1, RNF220, ST3GAL1, RSU1, STK3, BTF3L4, ZBTB35, TRAPPC3, PLAG1, BPNT2, GTF3C1, MICALL1, KLHL2, KPNA5, NONO, TERF2, MED6, SFT2D2, SOX4, PPIG, WDPCP, IRX4, TNS1, SETD5, SKP1, ARK2N, CDK14, ZNF280C, WWC3, CCDC141, TMX4, ERH, SLC20A2, RLIM, CORO1C, TP53INP2, UBQLN2, ZIC5, TFAP4, TMEM167A, TCEA1, POLDIP3, RCAN1, LCORL, VMA21, B3GALT6, SALL3, MRPL44, MAP4, KIF1C, KAT6A, MSI2, UTY, TBX3, PNISR, SELENOW, ZNF703, CHD9, AKT3, TMEM64, ETS2, ARID1A, TENM4, CASD1, ENAH, YWHAB, DEK, NHSL3, SSR1, HDIP1, RICTOR, TXNRD1, ZNF81, TNRC6C, CBX5, CSNK1A1, EPG5, SPIN4, KLF7, PTP4A3, RNF41, CPEB2, ARHGEF2, FBN2, CDK5R1, SMAD7, RCSD1, SNRK, TMED10, TBCEL, CHMP3, DPYSL3, TMEM106B, POFUT3, ARL8A, ZNF708, CADPS2, QKI, ATRX, SYNPO, EPHA2, NCKAP1, MAPK1, CRYZ, DDHD2, HNRNPA0, AMFR, NHLRC2, INO80D, STRN3, BCL2L11, AGPAT1, ZNRF2, LGMN, TANK, SLC35D1, PRR14L, TRIM23, ZNF124, RIGI, NUCKS1, RALBP1, TBCK, SLC33A1, NEDD4, ADAM9, DCUN1D3, EXOC6B, IFT70A, MOB4, ATP2B4, TSC22D1, LGR4, GGNBP2, ERCC1, UBE2L3, PEX19, AFG3L2, BRMS1L, PTPN11, TMEM9B, GOLT1B, EIF4E2, EIF4EBP2, MLF1, NES, PRKCE, LIN9, SPTSSA, GDAP2, SLC25A44, DLGAP4, MFHAS1, ADGRL2, TDRP, MMP15, RAB6A, LRCH2, USP33, ANO5, SIAH1, STON1-GTF2A1L, KIF26B, UNC45B, PLEKHF2, CCNT1, HSPA1B, TBX5, CELF2, ZBTB46, USP38, TLCD4, LHFPL2, GNAQ, VPS72, NEO1, FAM8A1, PHF10, GATA6, SRSF8, KIF21A, PRRX1, HIVEP1, H4C2, NUFIP2, RAPGEF2, TSPAN18, USP34, GPALPP1, PIAS3, CAMK2A, DIPK2A, TOMM70, UBE2W, RCOR3, RAD54L2, FZD7, TP53INP1, NREP, CDC42SE2, UBXN2B, CAAP1, TES, ZFP36L2, SEC62, ZNF770, SMIM14, GCNT2, SH2B3, PCDHB13, MRTFB, TMEM263, NAPB, WDTC1, CCPG1, SMARCE1, IGSF9B, HOMER2, PRTG, STUM, MYADM, ABLIM1, TMX3, EPB41L1, ACBD3, LAMC1, SLC25A37, CHORDC1, GOLPH3, PPP6C, ZBED6, TBL1XR1, NRAS, KLHL15, LASP1, SFRP1, KDM6A, CNST, PLEKHA3, ZNF91, PEX11B, CD2BP2, TMF1, FBXL14, SMIM13, CRNKL1, PABPC1, SYPL1, ZNF326, CREB1, ZIK1, G2E3, ZCCHC24, LPP, CASP2, BTG2, DNAJB4, PRP4K, PNRC2, TMEM9, SCAMP2, GCA, ARHGAP26, ADNP, DR1, BNIP2, FOXN2, IDS, CMIP, SUMO3, GLCCI1, FBXO38, CAP2, RYBP, TTC33, SNRNP27, IREB2, SMAD5, DNAJC3, PPP2R2D, FIGN, PDCL, RAB10, ZNF493, WARS1, EIF1AX, ABHD13, MBTPS2, ZYG11B, DNAJC15, ZNRF3, PTGR3, SMARCAD1

Column: 41467_2021_26623_MOESM19_ESM.xlsx-RBM20_S635A_AltExons-Unnamed_2
Caption: WT iPSCs at various stages of differentiation (Supplementary Fig. 3, S4 and Supplementary Data 8–**13**)  Supplementary Data 13
Genes (189): SCRN3, ZNF606, SEMA5B, CTSA, DNAJC2, DEDD, BRCA1, ITGB3BP, RAB29, LGALS1, GOLGB1, PAK1, RANBP2, PDLIM5, STAT6, PHIP, SRL, VPS33B, ZNF512, CEP350, ALS2CL, TGIF1, ZNG1F, ZNF484, DEF8, MYL2, GSTM5, CADPS, DPY19L2, ATP5MK, VPS13A, ZNF83, RASGEF1B, ITGB1BP1, C1RL, SNUPN, COL4A5, LIMS2, TEK, HLA-DRB1, NFASC, IL15, INTS6, RNF41, SLC2A11, RGS14, SMARCA1, MLLT10, GJA5, MYH10, DGKA, PRIMPOL, BRPF1, RERE, PTPRD, DUT, PARD3, PTAR1, GSN, CDK11B, HLA-G, USP28, SLC37A3, ZNF91, ZSCAN9, SH3YL1, TTC7A, SUGP2, CCDC51, GNL1, SNTB2, RAP1B, NT5M, YY1AP1, DST, IFI44L, NR1H3, FYB2, NIPSNAP2, FHL2, CGNL1, LRRCC1, CDK11A, ALDH1A2, TNS1, DIS3L2, ACSS2, ATP1A4, FBXL20, TNRC18, HLA-DQA1, CCNB1IP1, NDE1, DNHD1, EBF1, ALDH1A3, NAIP, DMD, USP54, HAGHL, POLM, CAST, PKD1L1, OTUD4, PACSIN3, RC3H1, RNF149, RGS3, CAMK2D, PCGF6, SYCP2L, ARHGEF10L, MYH6, PRC1, LIG4, PILRA, APC, XRN1, NFAT5, ENOX2, TMCC1, XIAP, TTN, LMO7, CSGALNACT1, MST1, MFSD11, POLR2J2, MICA, DAG1, HDAC9, PPIL3, ZFYVE16, MRE11, XRRA1, UCKL1, PCDH18, TCF12, CD36, TMC7, NREP, LILRB5, GLMP, DDX11, NOL8, MACF1, PML, NUMA1, DKK3, AS3MT, TMEM91, GAB3, ZNF655, OMA1, SEPTIN11, ZNF276, PIK3R6, BRAF, AFMID, ZNF880, BANP, HFE, CEP164, PFKL, NMNAT3, ACCS, AUTS2, PCGF5, NMRK2, FAHD2B, HLA-A, CMKLR1, STARD9, ADCY7, CCDC24, VPS13D, TRO, GCOM1, NDUFV3, CDAN1, ASAH2B, MS4A7, RAI14, THEMIS2, DICER1, OGG1, ZNF202, HSCB, FKTN

Column: 41467_2021_26623_MOESM8_ESM.xlsx-Supp_Data_2-Unnamed_8
Caption: to DCM, we performed an unbiased survey of direct targets for WT and mutant RBM**2**  Supplementary Data 2
Genes (146): OAZ1, CD81, ENTREP1, MLLT10, OBSCN, ZSCAN9, PAM, ERC1, LPP, TTN, GNAI3, KCNQ5, MEIS2, STRN3, PRDM16, RAB3IP, ACOX3, CDC14B, ZNF431, TSHZ2, ARHGEF10, AEBP2, SLC25A3, PIP4K2B, NCAM1, MITF, PDE4DIP, FUS, SPATS2, EPB41L3, PRSS50, KIF13A, ZNF483, SAMD4A, RASA1, PDZRN3, ESRRG, SEC14L1, CTNNB1, LMO7, UBE2G2, PDCD6, TBCEL, COL4A5, TRPC4AP, ZNF577, SPIN1, MFGE8, PALLD, FER, RYR2, MYRFL, MYH6, TRPC1, GSE1, MICAL3, LDB3, FBXL7, MYADM, MGAT5, LNPEP, CHCHD3, SEMA4D, ZMYND8, UBR3, SPECC1, LTBP1, SLC8A1, FUBP3, FRAS1, MYOCD, ABLIM1, TAS2R10, LYPLAL1, RBM20, FHOD3, C12orf57, MYO18B, ALPK2, CACNA1C, LRRFIP1, COL18A1, ZNF418, DCUN1D2, KLHL9, IRF2, FSTL1, MLIP, SRSF1, PFKP, DCBLD2, CPVL, SYNDIG1, NDUFV3, CCAR1, AFF4, ROR2, STAU2, EXOC2, YY1AP1, PPM1L, ZMAT3, KCNIP4, SORBS2, CTNNA3, PAXBP1, WLS, TBC1D22A, AP3D1, FPGT-TNNI3K, RTN3, TRDN, ATP2B4, ARID1B, GRIA3, FAM78A, ZC3H14, CADPS, SUN1, NEBL, CAP2, KIF26B, AFDN, PBX1, ZNF226, EHMT1, ALDH3A2, ABR, SPTLC1, NREP, DDX17, PRKG1, PRICKLE1, QKI, DIP2C, TMEM178A, LMF1, CAMK2D, PALM2AKAP2, TNNT2, TENT5A, TMEM245, WWOX, PRDM2, HAND2, TPM1

Column: 41467_2021_26623_MOESM18_ESM.xlsx-RT-PCR_Alternative_Splicing-Unnamed_1
Caption: our splicing analysis predictions are highly accurate (Supplementary Fig. 4h, i and Supplementary Data **12**)  Supplementary Data 12
Genes (13): GOLGA2, EIF4A2, SEPTIN6, BAZ2B, HEXIM2, HDAC7, CDC42BPA, PPP1R12A, CRTC2, SLC38A9, RAPGEF1, CTNNB1, PPFIA1

Column: 41467_2021_26623_MOESM18_ESM.xlsx-Temporal_Pattern_Markers-Unnamed_2
Caption: our splicing analysis predictions are highly accurate (Supplementary Fig. 4h, i and Supplementary Data **12**)  Supplementary Data 12
Genes (12): HOXB1, NPY, MESP1, LGALS12, HEY2, DPPA5, P2RX1, SHISA3, NKX2-3, AHSG, FGF17, CDX1

Column: 41467_2021_26623_MOESM18_ESM.xlsx-TaqMan_Assays-Gene
Caption: our splicing analysis predictions are highly accurate (Supplementary Fig. 4h, i and Supplementary Data **12**)  Supplementary Data 12
Genes (10): NKX2-5, UBC, MESP1, MYH7, ISL1, SOX17, TBXT, MYH6, GAPDH, POU5F1
